Paper: PMC9170352
Gene lists read by software from the paper's tables and supplementary files (Rummagene). Names were converted to human gene symbols, whatever the organism studied; row order is not kept.

Column: ijo-61-01-05374.nxml--E3_ligase
Caption: ligases and their substrates involved are presented in Table I; DUBs are presented in **Table II**  Some DUBs involved in the crosstalk between tumors and the TMEHypoxiaUCH-L1Chronic inflammation mediated tumor formationAngiogenesisOUTLIN/gumbyEMTUSP3USP11USP26USP15USP4A20USP27XDUB3ECMT-cell activationT-cell immunosuppressionUSP22USP9XUSP7TAM polarizationDCs
Genes (16): CD274, TRIM29, NRF1, TNFRSF18, PTEN, CBLB, SMURF1, MMP14, MDM2, VHL, SP1, E2F1, TRIM24, IKBKG, TRAF6, TRIM71

Column: ijo-61-01-05374.nxml--Biological_process
Genes (12): USP22, USP11, USP17L2, USP7, USP4, USP26, MMRN1, USP9X, USP15, USP27X, USP3, TNFAIP3
